Paper: PMC9374709
Gene lists read by software from the paper's tables and supplementary files (Rummagene). Names were converted to human gene symbols, whatever the organism studied; row order is not kept.

Column: 41598_2022_17242_MOESM2_ESM.xlsx-both_T1-clusters; 41598_2022_17242_MOESM2_ESM.xlsx-both_T1-clusters_1; 41598_2022_17242_MOESM2_ESM.xlsx-both_T1-clusters_2; 41598_2022_17242_MOESM2_ESM.xlsx-both_T1-clusters_3; 41598_2022_17242_MOESM2_ESM.xlsx-both_T1-clusters_4; and 195 more
Caption: STR markers evenly distributed in the non-coding regions of the genome was used (Data **S2**)  Supplementary Information 2
Genes (6): C2 C3 C4A C5 C6 C7
